Paper: PMC12755273
Source: Rummagene, which extracts columns of genes from supplementary tables. Genes are given as human symbols even where the study used another organism, and not in the table's order.

Column: nihpp-2025.12.21.25342758v1.nxml-Table_2_--Nearest_gene
Genes (11): TMEM106B MOBP TRIM11 EIF2AK3 RAB38 JADE1 STX6 SOS1 MAPT BTNL2 SLC2A13

Column: nihpp-2025.12.21.25342758v1.nxml-Table_3_--Unnamed_3; media-1.docx-3-Gene
Genes (5): KCTD8 RYR1 TRIM22 RANBP3L GABRG3
